Gene lists read by software from the paper's tables and supplementary files (Rummagene). Names were converted to human gene symbols, whatever the organism studied; row order is not kept.

Genes (1267): VPS13B, ZNF646, NFATC2, TACC3, CD24, CD74, KDM3A, S100A6, IDI2, SEMA7A, TRIM41, CCNYL1, CHRNA10, KLF3, NCKAP1L, PSMA3, RND1, FEN1, LRRC14, PAK4, LNPEP, CAMK2D, SLC39A11, DMXL1, SNRPB, ERCC1, EVI2B, RIMKLA, SP2, PDCD1, PTPN12, RIGI, PLPBP, RPL18, COQ8A, NDUFA5, DTNBP1, TXN, MARCHF6, ADTRP, MFN1, PABPC4, SHISA5, STAP2, SPAG1, PARP10, WDR83, SP140, IGHMBP2, CD72, SLC11A2, STRBP, CCDC66, ASPHD2, METTL17, SLC35E1, FBXO8, CCDC9, RNF19A, PPIE, PSME1, ANAPC2, COX7C, ASAP2, QNG1, PELI1, BHLHE40, DHX37, MAP1A, SYNGAP1, RPAIN, DRC4, RBM38, TSNAXIP1, FECH, PROZ, ZC3H4, ANKRD44, TUT4, FAM107B, TIGIT, FOXP1, WDR91, IFT25, RAB30, BMF, PRSS53, MIDN, SAFB2, TMEM132B, CD55, RLN2, APBA3, CREB1, SGIP1, FASN, TYW3, DTL, MID1IP1, FMNL3, BSPRY, SLC12A2, DDA1, RBM48, FBXO44, HLA-DPA1, SKIC3, KIF9, P2RY2, HIPK2, RYR2, GRWD1, CDCA4, NOC2L, CECR2, TPM1, ALDH18A1, HHEX, CD96, MRPS18A, CDC37, FLAD1, DVL1, ATAT1, MAP3K8, PLP2, NIF3L1, CAV1, TIGD1, HSP90AA1, PRPS2, MECR, NOTCH2, EDC4, ST8SIA4, JMJD8, ACVR2A, TMEM64, DHX30, MCAT, RHNO1, LZTR1, SIAH2, LETM2, JAML, LGALS8, HDAC5, DLG1, MTCL1, CAPN15, LAT2, RPAP1, SLC9A8, ASB7, EDEM1, YJU2, GPR18, KRABD3, SESN1, ADAM19, LFNG, DFFB, SNX4, SRSF6, PRKD3, MRPL46, FKBP5, NCOA3, LDHAL6A, PPP1R16B, HLA-DRA, CPSF1, HLA-DMB, RAD52, ZNF668, PTBP3, PPP2R5B, BMP2K, MCM3, NABP1, NCKAP5L, LSR, MT1X, MPC1, RFC5, MRPL30, SUCO, DENND4C, TTI1, RASSF1, UBE2L6, NUCB2, CD83, WDFY1, ATXN7L2, ECSIT, CHMP4B, ITGA4, GINS3, CCNL1, ADAT3, ZNF217, GATB, POLR1D, COX5A, LY75, COQ8B, PSPC1, SNX30, DFFA, NMT2, OAS1, EPN1, CDK14, STAM, PAK2, PLAAT4, HYPK, MAP2K6, APOM, AVIL, CCDC69, ATP2A2, ZNF337, SSUH2, PHOSPHO1, APPL1, CD36, CFAP157, MANBAL, CAPG, PJA2, TSTD1, AGAP6, PTP4A3, ZNF90, PITPNA, ARPC3, GALNT13, PTEN, CYP1B1, MAGEB6, SLC27A2, SMPD4, APOL6, CCDC121, NBN, EIF4EBP3, CREM, NCOA1, DCN, RBSN, SLC22A17, RGS3, SECTM1, IGF2BP3, MACC1, NOA1, BLNK, GRP, PAX6, STAT4, NPRL3, SRBD1, SCAI, TRAK1, UTP3, HACD1, GOLPH3L, MRPL18, SLC2A9, MRPS5, CSRNP1, EARS2, XAF1, RPL13A, IFNGR1, RAB34, TMED10, SCFD1, SURF2, JAM2, PAN2, ARL6IP1, C21orf91, ZNF574, CEMIP2, CIZ1, NBPF12, MON1A, PHLDA1, TMCC2, CDC20, PRICKLE1, EMC6, STXBP1, TTC31, GLUD1, MINK1, SMIM26, SFSWAP, INPP5D, PIK3AP1, DECR1, CD63, NSG1, PAK1, CYB5R4, MTHFS, ZNF593, E4F1, DHX34, SIGLEC6, RNF126, NUCKS1, LARP4B, DNAJB5, RIBC2, PROSER3, PEX3, MOXD1, INPP5E, PEAK1, UBLCP1, DYRK2, MCC, RINL, ANKRD52, MTG2, SUGP2, DND1, RNF8, HOXC6, RARG, MCM2, ADAM9, CDK11B, PRKRIP1, LIMK2, SLC29A3, PER1, KCNK10, COG6, CASP1, DENR, ACOT9, ABHD12, TNFAIP8, CNGA1, SKIC2, IL15RA, DYNC1I1, CCDC191, HSPA1L, METTL13, BRCA2, SCML4, LYN, KDM2B, H3C11, COL14A1, DENND4B, MRPS2, E2F2, IAH1, HERC3, RAB5IF, ZNF598, CSNK1G2, LPIN3, MZF1, MRC2, BCL2L12, EPSTI1, SLC4A5, RFPL4A, PIAS4, MGMT, LRRC49, MMP24OS, ARL1, BCAR1, COL2A1, CACNB2, SIRT6, MAPK8IP1, OAS2, HLA-DRB1, SNX6, TRIM28, TNFAIP3, RNFT2, URM1, MUTYH, GTF2IRD2, KCNIP4, AKAP11, EVI2A, FNDC1, SYNJ2, TANK, PIP5K1B, TVP23A, SREBF1, HGS, TMEM259, GPX7, KIAA0753, ACIN1, SFMBT2, KANK3, ILF3, PCDH9, CES3, P2RY10, ROCK2, PRXL2C, NRCAM, SRI, DCLK2, SEMA3A, RAVER1, ZNF282, MELTF, SPHK2, KCNMB2, APOL1, CDK11A, TELO2, TMEM79, CTSO, DOHH, WARS1, FH, RABGAP1L, COXFA4, HIC2, MED24, FAM221A, ROM1, SLC23A2, SUMO2, ENKD1, ACTR2, SLC4A2, RANGAP1, CCDC181, FYTTD1, XRCC3, RTEL1, COX4I1, DOK3, SYNGR2, HARS2, C2orf15, RPL17, XRCC1, PRKAB2, SWAP70, FUOM, ZNF318, RPUSD4, NARS2, TWSG1, DNASE1, KRI1, MCOLN2, DDX52, IFIT5, ZBTB7A, DQX1, FNTB, PHACTR1, ERLIN2, AGAP4, PLGRKT, TMBIM1, FTH1, CYP20A1, IKZF1, CTDP1, PANK1, ASAH1, TEPSIN, FCRL5, BCAR3, TAMM41, ZNF878, DRAM2, UBAC2, GGA3, RILPL2, AGA, ASB14, DGCR8, MTMR7, SOX5, FHL1, BRCA1, LCP1, WDR73, ITPR1, ATXN10, ZNF764, HK1, PORCN, KHDRBS2, CD86, MYL12B, MCPH1, SUCLG2, PPP2R5E, SMIM10, TEX12, RECQL4, GMPR, SRGN, CCDC106, S100A4, SCAF1, RAP2C, UBFD1, DCAF6, ETS2, ERAP1, MYO19, ADARB1, LMBR1, BRD4, DEDD2, GNRH2, TICAM1, C19orf25, PTPRC, HDAC9, TARBP2, LARP1B, TRPS1, MAFG, DDX56, CEP72, FAM131C, PEX5L, KAT2A, POMK, PPP2R5C, UVSSA, RBMS2, SMYD2, RHOBTB3, TMEM123, FCHO1, PRRG2, SETD1A, ZGPAT, MPEG1, LUC7L2, STAU2, CD47, PGM1, NOP53, SPC25, UPF1, TAF6, DDX51, FLVCR2, DTD1, ALCAM, CBX4, HLA-DQA2, ENTREP3, DOCK10, NLRC4, SEC62, DENND2A, PLEK, SREK1IP1, MLH3, EML5, VPS51, DDX49, RAB40B, PDE3B, SKP1, PCDHGB2, CXCR5, CARD16, ZNF692, RASSF2, MED26, INTS5, FCF1, BIRC6, REXO1, KCNK13, TAF1C, MED18, CDC42, CTNND2, CR2, MEF2D, TMSB4X, CDIPT, GALNT10, MAPK8IP3, HEATR5B, TFAP2E, ZMAT3, ATP1B2, CHEK1, WNT3, CDKN2B, SPRYD4, CCDC142, RPP25, CCNC, FGD3, DNAH11, MST1, UNC79, PABPN1, TASL, ELOVL3, PPID, ATP5PO, RMI1, TMED6, RBM10, RHBDD3, CD70, ERICH6, NFKBIE, TAOK3, KCTD1, RAB27A, NELFA, DIAPH2, MGAT2, SKA3, PDGFD, GFM2, SERINC4, H2AC8, MRM1, SERAC1, EEF2, ZNF444, JAKMIP3, RAB11FIP1, CHST2, USP19, ZBTB48, SRPRB, CREBZF, GPD1L, PRKAR1A, GTF2F1, UTRN, GCC2, LTO1, TRMT2A, H4C12, TMSB10, GNG13, NOL12, ZFAND2A, DENND11, AGTPBP1, CPNE1, PHF11, LRRC47, TRMT61A, ZNF280C, FERMT3, VARS2, HIRIP3, LRRC45, PARP15, DGAT2, WRN, ZNF583, RFC4, DCAF15, FOXD2, POLI, SCNN1G, ANKRD13D, NUP62, TRIM56, NSF, PCDHGB1, ETFA, MRPL45, LONP1, STK4, PLCB1, PPP3CA, TSPAN33, HSPD1, FUT8, NAXD, YDJC, ST3GAL5, SPR, FBXL6, APEX2, PRCP, DOT1L, SLC39A8, CHAF1A, BCL2, RUBCN, GLIS2, ARV1, DYNLT4, NPHP4, FYN, HOMER3, CCDC39, ATP2B4, ARR3, CDT1, TTC21A, LYRM1, GATC, UBR3, MIIP, GPC5, NISCH, NIPSNAP2, TRAF2, CLUH, GDPD1, BNIP3, PTPRJ, SLC26A6, HROB, FOXK1, NLK, UNKL, SMAD3, PELP1, COPS7B, SGTA, IFI16, AGER, S100A1, TLR6, HINT2, RIC3, ZNF414, PDE9A, HNRNPUL1, CIITA, MCUB, HLA-DPB1, ITGB8, ACBD6, HSPBP1, RPS9, TMEM87B, AHSA1, TJP3, AGTRAP, OSBPL8, CBX2, TIPIN, NFKBIL1, EGR1, BRICD5, CDPF1, RNF40, WIZ, LILRB3, IFIT3, TMBIM4, OSCP1, NME2, SAT1, WDR1, HSPA1A, CCAR2, SNRNP70, AXIN1, SAYSD1, ZC3H18, BCS1L, LDLRAD4, KPNA2, TMEM38B, JAKMIP2, MSTO1, CHERP, CCDC107, THEM5, LAMB1, PARD6G, PEDS1, NFYC, IL21R, HMGN3, DGAT1, PLK3, PHRF1, PPP1R37, LTBP1, REEP5, TMUB1, SELENOS, DUSP19, TASOR2, GLMN, LIPA, MRGPRX4, SEPTIN7, ERG28, NAP1L5, AIG1, REEP4, HNRNPUL2, TOP3A, BTAF1, ZNF358, YARS2, RARRES2, FMO5, MAPRE2, UBR5, NACC1, NUDC, DNMT3A, MAP3K7CL, TMEM106B, SPRN, WDR41, ZNF830, DNAI3, PCDHGA6, ATAD3B, RALGPS2, TNK1, CLIC4, TNFRSF13C, SH2B1, ARX, SERINC5, ELOA, JAG1, MRI1, ADRM1, PGS1, ZNF397, CDK2AP1, SLC25A5, TAF3, BMP6, CFDP1, KHSRP, UGT8, LBX2, MDM4, SLC15A2, PHLDB2, COL24A1, BSN, RAD9A, GTF2E2, OXLD1, LAP3, STAT5A, SERPINF1, PRDX4, FAM169A, PUS7L, TLCD4, CPAP, GLA, PYCR2, NDUFA7, CEP295, CCDC88B, WASHC3, IFT81, CENPA, HPRT1, EXOC6B, GALNT1, CCDC71L, SRRM2, LRRC56, KLK14, PICK1, HCFC1, SMIM13, OAF, RRP8, PICALM, DNAJA4, SND1, CNOT6L, RENBP, RNF123, RUNX1, CEP89, PLEKHA7, FBXL19, ZNF587, KMO, ZFP36L1, CLYBL, CACTIN, TRIP6, CAB39, BCDIN3D, CD320, LYPLA1, IL12RB1, TMEM11, PANX2, GSDME, HOXC5, SLX4, SERINC2, C21orf140, CDC34, CTU1, ZNF785, ZBTB37, PCLO, MYL12A, MRPL1, CLCN5, SUGP1, CA2, PIDD1, HAUS5, EPB41L4A, SPOUT1, SPDL1, CARS1, KLHL21, DGKZ, SLC29A2, NLGN4X, TSNARE1, BABAM2, CNKSR1, DROSHA, FAM186B, PPP1R12C, SETBP1, ARHGAP25, PSMB8, ACTMAP, NOL4L, HOMER1, LAMP2, MRPS12, MYH3, ELL, EIF4E3, GNA11, ZNF385A, ACADM, ZNF787, CLSPN, PPA2, ANXA7, FAXDC2, FRA10AC1, PARN, CLCN4, WDR90, CCDC120, CCL3, PMP22, SMAP2, FOXI1, HSPH1, PP2D1, SLC14A2, KLF10, IL12A, EIF2B4, TCHP, CAPNS1, ARID5B, DOCK11, IKBIP, RPUSD1, ARHGAP27, NR3C1, EEF1AKMT3, GLS, TONSL, APLP2, SRP72, ZDHHC11, ZSWIM1, CELF3, MLLT1, OSGEP, ABT1, ISL2, ITGB1BP2, UBXN2B, LHB, XAB2, RBBP9, MKS1, GAB2, TMEM216, SLC27A3, NRROS, PEA15, DUSP2, SCAMP4, RNASEH2B, LETMD1, CLASRP, NPRL2, PTPN22, HSDL2, NFKBIB, ZBED2, CACNA2D2, ZNF214, CES4A, GPR63, LGR6, ZNF628, AARS1, RHOT2, MSANTD1, RAB9B, CYB5D1, CHD1L, CACHD1, BACH1, VPS13A, FAM13A, TMED3, SNX2, ME1, RTL8A, AKT1S1, MYORG, CMPK1, AARS2, LHX1, TTC39C, SH3PXD2A, PDLIM1, HSCB, PPP4R4, SESN3, NAB2, MYG1, TRIT1, CAPZA2, UBALD1, PCDHGC3, PANK4, PGD, RASSF5, ADO, RPL36A, PEX26, SMPD2, ALKBH5, CSTF1, SMPDL3A, HEATR5A, H3-3B, LRBA, CBR3, ICE2, PRPF31, ZEB2, PAIP2B, DTX3, BRI3, ALDH3A2, UBXN2A, PCDHB6, RNF32, NDOR1, ST6GAL1, ZDHHC2, EML4, SRSF4, RAI1, TPRG1, EPN2, HLA-DRB5, MRPS10, SLC25A13, RBMS3, EPHB4, MRPS7, RASA1, CD79A, ZNF354B, IL2RG, MIER2, MED20, PDIA6, LRCH4, STIP1, DEGS1, TLR10, CARMIL2, NCDN, STK17B, SBNO2, ATRN, MEN1, CDC27, PI4K2B, PILRB, PSMC3IP, DDX54, LAMTOR5, LY9, TFAP2A, EIF4B, CPT1A, BCL2A1, HLA-DMA, SMIM45, IKZF2, TUT1, OSBPL1A, ARHGAP42, FHL3, GSDMB, CARNS1, BANP, FAM149A, LZTS2, MRPL2, PHKG2, ARHGAP15, ZNF532, ZNF232, ERI2, STXBP4, KLHL17, CCDC51, GRTP1, FAM50B, HSPB1, FOXR1, MOK, TOP3B, CLEC17A, MTCH2, SF3A2, NAAA, E2F1, ARFGAP2, SAMTOR, REL, MDC1, PCNX2, MLLT11, TEX2, TIPARP, FOXO1, PPP2R2D, COLGALT2, DYNLL1, TRMT1, MSS51, FBN1, MSRB2, MON1B, GJD3, FBXO6, PRR22, KCNMB3, PRAG1, C19orf44, HSPA4L, GMEB2, PACC1, TMX4, EXOSC4, FCMR, FAM228B, SIX2, ARHGEF1, NEURL4, RAB3GAP2, SLF2, SPINDOC, RAE1, USP24, MRFAP1, ATP11A, PCNT, SNAPC4, CYP4V2, GCNT1, TBC1D10B, WRAP53, BAIAP2L2, LIAS, GFI1, KIF13A, SCNN1B, TMEM45A, PSMA4, ZYX, DBT, PRR14, FOXN3, RANBP3, ACRV1, PIK3CG, TIMM44, CTBS, DCTN5, CMC2, TMEM234, MMAB, CALR3, SYT11, UPF3B, ICAM3, CALM2, ACTRT3, CABLES1, COPRS, LIMS1, GSAP, STK39, ENDOD1, SLC25A22, RAD50, CNOT3, FASTKD4, UBE2V1, RTN1, TUBA1B, ZNHIT2, MVK, TXLNB, DENND1C, OVOL3, DTX4, KYNU, MAEA, IL10, CSKMT, PSTPIP1, PTCH1, CCND3, XXYLT1, STMN1, SLC5A6, CORO1C, CYB561A3, GOLT1B, TRMU, GYG1, ALDH9A1
Column: 41598_2020_69884_MOESM2_ESM.xlsx-Sheet1-Supplementary_Table_1_Differentially_Expressed_Genes_FDR_q_0_05_in_U2932_ROCK2_KD_vs_Scrambled_shRNA_Constrols
Caption: (e) GSEA plot showing the significant enrichment of the ROCK2-induced geneset from U2932 (Table **S1**)  Supplementary Table S1

Paper: PMC7403583
